Paper: PMC6096771
Source: Rummagene, which extracts columns of genes from supplementary tables. Genes are given as human symbols even where the study used another organism, and not in the table's order.

Column: 418_2018_1687_MOESM1_ESM.docx-0-Protein
Caption: Supplementary material 1 (DOCX 10937 KB)
Genes (5): GFAP, HDAC1, HDAC2, HDAC3, HDAC8
